Gene lists read by software from the paper's tables and supplementary files (Rummagene). Names were converted to human gene symbols, whatever the organism studied; row order is not kept.

Genes (47): AGAP3, ACSL4, AMN, AKAP10, AGGF1, ALMS1, ANKRD28, ABCC9, ALDH3A1, ADAT1, ADNP, ADAM17, AKT3, ADCK2, ANKRD26, ADAM10, AFAP1, AGL, ANAPC11, ALDOA, ALG10B, ANKIB1, AKAP11, ACADM, AGPAT2, ABCD3, ABL1, ACTL6A, AKR1C2, ALDH1B1, ACAA1, ACTR2, ADAT3, CARF, ANGEL2, AHCYL1, ADAM9, AKAP8L, ANKRD13C, AKR1B10, PALM2AKAP2, ABI3BP, ANKRD13D, ADAM19, ADAMTS6, ALG10, AKR1C1
Column: ijmsv23p0161s1.pdf-1-Query

Genes (50): ARL15, ARRDC1, ARHGAP11B, ANKRD40, ARL6IP1, ANKRD39, ARFGEF2, ARHGAP29, ARHGAP11A, ARL6IP5, APPBP2, APAF1, ARL6IP6, ARL6, ARSB, AP3B1, ARL1, AP1S2, ANKRD9, ARL13B, ARNT, ARHGAP6, APRT, AP2S1, ARHGDIA, ARHGAP31, ANXA5, ANXA9, ARF5, ARFGAP3, ASAH2B, ANLN, ARFIP1, ANTXR2, ARMC1, ARID1B, ANO9, NAXE, ARSK, ASPM, ANO6, ARMC5, ARHGAP18, ANKRD44, ARHGEF6, ASPG, ASB3, APP, ARPC5L, ARHGEF5
Column: ijmsv23p0161s1.pdf-2-ANKRD32

Genes (50): BBX, ATP6V1F, BBS10, BMPR2, ATF7, BCOR, ATM, ATP6V0A1, BDH1, BARD1, ATP5F1D, ATAD2, ATF2, ATP8B2, ATG4D, B3GNT8, B4GALT6, BBS12, BDP1, BCR, ATF1, AURKAIP1, ATP6V0C, ATAD5, B3GNT9, ATP5PD, ATP2C1, ATRX, BBS4, BAIAP2, BBS1, BMI1, BOD1L1, AXL, BNIPL, ATP6V1C1, BCKDHB, BACH2, ATR, BBS9, BFAR, ATP6AP2, ATP5MC1, BICC1, BAG1, AZIN1, BCAP31, ATG4C, ATG9B, ATP13A3
Column: ijmsv23p0161s1.pdf-3-ASXL2

Genes (49): MFSD12, EMSY, BRCA2, C10orf88, C18orf54, C10orf95, CIMAP2, EFCAB13, PCNX4, UQCC3, BRI3, POPDC1, PROSER3, HYPK, BROX, LMNTD2, CEP128, ADIRF, ATG101, MIS18BP1, CLMB, FAAP24, SWT1, C19orf53, ATP5MJ, TMEM263, METTL26, C1orf35, BRWD1, AIRIM, BBOF1, BRIP1, FAM174C, TCEANC2, TRIR, SUCO, TSR3, C19orf73, BOLA2, TEN1, MEIOC, C1orf174, SMG8, REX1BD, TRMT1L, NDUFAF8, OXLD1, C15orf62, PERM1
Column: ijmsv23p0161s1.pdf-4-BOK

Genes (46): SMIM15, QNG1, ABHD16B, SLX9, CAPZA1, CEP57L1, EOGT, LAMTOR4, NICOL1, ERCC6L2, TRIQK, C3orf18, CGAS, KIAA0825, ABHD18, FAM217B, CARD8, RABL6, IGIP, INIP, TASOR, CREBRF, RPP25L, RMP64, CFAP418, MMS22L, CACNA2D1, CANX, DCPH1, CEP85L, CYSRT1, TBC1D32, C5orf15, GINM1, BBLN, C5orf22, C6orf132, C5orf24, CALU, DNPH1, C4orf46, BRAT1, CAPN12, RIMOC1, TRAPPC13, PAXX
Column: ijmsv23p0161s1.pdf-5-C20orf12

Genes (51): KNL1, CD2BP2, SPDL1, CCPG1, CCDC82, GPATCH11, CD164, CEP112, CCDC85B, CDC5L, CCNT1, CCR8, CFAP73, CDC34, CBLB, CDC7, CCDC18, CCNI, CDC27, CASD1, CCDC88A, CDK14, CCDC15, CBX5, GOLM2, CCDC12, CD46, CDK2, BICDL2, CCDC14, CCDC50, CDC73, CCDC110, CCNE2, CD302, CDH2, CCDC137, CDC40, CDCA8, CCT7, CDC23, CASP8AP2, CCDC124, CBLC, TRMT13, CEP85, CCDC163, CCDC51, CDK17, PRIMPOL, VPS50
Column: ijmsv23p0161s1.pdf-6-CASC2

Genes (51): CIT, CEBPA, CEP290, COASY, CHMP2A, CNN3, CKAP2L, CDR2, CEP192, CLSPN, CLDN4, CLASP2, CHST15, CNOT8, CGGBP1, CHMP6, CLIC4, CISD3, COMMD10, CNPY4, CLK3, CMTM6, CLPP, CENPK, CLGN, CHSY3, CHCHD5, CEP120, CNTLN, CNTRL, CENPL, CHSY1, CENPI, CENPE, CMTM1, CHIC1, CLTB, CEP170, CFD, CNFN, CFL2, CEP135, CEP97, CLCC1, CEP152, CHM, COMMD2, CENPQ, COG6, CLIC3, CLTA
Column: ijmsv23p0161s1.pdf-7-CDK8

Genes (51): CSGALNACT2, COX5B, CTBS, CPEB1, DBT, COX7B, DAZAP1, DCXR, CTXN1, DBR1, COX6B1, DCLRE1B, CPE, CSTB, COPA, ZFTRAF1, COX6C, COX6A1, CRY1, DAB2, CSTF2T, CSF1, DCP2, COPB1, CREB1, CCP110, CYB5R5, COX8A, CTU1, CRB3, CSTA, DCK, CYSLTR1, DDI2, DAAM2, COX5A, DCLRE1A, DCBLD2, DAP, COPE, CYP2U1, CSNK1G3, CRYBG3, BCLAF3, CTDSPL2, DCUN1D4, CYB5R4, CYP4F22, CRYBB3, COX4I1, CPD
Column: ijmsv23p0161s1.pdf-8-COMTD1

Genes (47): DNLZ, DNAJC16, DDT, DMXL1, DNAJC30, DEPDC1, DDRGK1, DNAJC14, DENND5B, DHX40, EXO5, DNA2, DNAJC10, DISP1, DHFR2, DUS1L, DHRS4L2, DUS2, DSG2, DR1, DMKN, DEK, DNAJC7, DHRS4, DOCK7, DPY19L1, DHX57, DOP1A, DNAJC18, DNAJC24, DOCK10, DPM3, DDX20, DDX54, DNMT1, DPYD, DEFB1, DHX33, DOCK1, DET1, DMGDH, DNAL1, DPY19L4, DNAJC13, DPY19L3, DOHH, DPP8
Column: ijmsv23p0161s1.pdf-9-DDOST

Genes (50): ERCC1, EID1, EPN1, DYNC2H1, EPB41L2, ERBIN, ERCC8, EBPL, ELOVL5, EPC2, EDEM3, DYRK1A, EGLN2, EPS8L1, EIF3F, EIF6, ESRRA, ELMO3, EDF1, DZIP3, ENDOG, ECT2, ENPP4, EIF3CL, ERAP1, ERCC4, E2F7, ECM2, EEF1G, ELMO2, EFNA3, EIF3B, EFR3A, DYNLL1, ENSA, EPS8L2, EEF1D, E4F1, EIF2AK3, ELK3, EPS15, EIF2B4, EFCAB7, ERLEC1, EPHA3, EIF3G, EHHADH, E2F8, EPC1, ELF2
Column: ijmsv23p0161s1.pdf-10-DVL1

Genes (50): ABHD17A, F2R, F12, EXOSC7, SLF2, FANCB, UBALD1, ZC2HC1A, EVI5, EEIG2, EVPLL, FAM13C, FAM110A, EXOSC4, EXTL2, FAM114A1, TIMCC, UBALD2, FAM25G, EXD3, FAM114A2, MCRIP2, FAM76A, GASK1B, FAM91A1, FAM13B, OTULINL, TMEM255A, F8, EVPL, EXOC5, SACK1F, MIGA1, FAM107B, PIEZO2, CIAO2B, NIBAN2, MVB12A, MZT2A, SACK1H, MZT2B, FAM25A, FAF2, FAM111B, EMC9, TSLIG3B, FAM161B, TOGARAM1, FAM3A, FAM161A
Column: ijmsv23p0161s1.pdf-11-ETS1

Genes (50): FASTK, FILIP1L, G3BP2, FCF1, FGD6, GADD45GIP1, FKBP7, FICD, FNDC3B, FKTN, FBXL15, G6PD, FRRS1, FAT4, FBXL19, FNIP1, FIGNL1, FKBP2, GABPA, FXYD3, FSIP1, FASTKD3, FBXO5, FUT8, FNDC3A, FOXH1, FPGT, FBXO21, FBXW4, G2E3, FBXL8, FMNL3, FAU, FUBP1, FUT4, FRYL, FAS, FNBP1L, G3BP1, GALC, FKBP8, FIGN, FRS2, FBRS, FOXJ3, FKBP14, FAR2, FDXR, FSD1L, FTO
Column: ijmsv23p0161s1.pdf-12-FANCM

Genes (50): GCC2, GPR34, GUK1, GNPTAB, GOLIM4, GSTCD, GIT2, GANAB, GLB1, GPRIN3, GTF2A1, GPM6B, GCA, GAST, GMCL1, GUCY1A1, GNG2, GPN3, GLTP, GNPDA2, GPAM, GOPC, GPR137C, GIN1, GPX8, GLI4, NOP53, GAS2L3, GNG12, GUCY1B1, GIPC1, GNS, GORAB, GTF2H3, GPR75, GSTP1, GNB2, GGA1, GOLPH3, GPBP1L1, GET4, CPTP, GALNT10, GDPD3, GNB4, GPR180, GPR141, GFOD2, GALNT4, GMFB
Column: ijmsv23p0161s1.pdf-13-GALK1

Genes (50): HLCS, HMBS, HLTF, HELB, HIVEP1, HSPB1, HGS, HMGA1, HERC1, HOOK2, SLC71A1, HP1BP3, HNRNPUL1, ID1, HMGN4, HIP1R, HRH2, HMG20A, HDHD3, IFNAR2, HNRNPLL, HPS3, HIVEP3, HPCAL4, IFT80, HMMR, IER2, JPT1, HIPK1, HMOX2, HNRNPR, HS2ST1, HSD17B1, HFE, HECTD2, HSPA13, HDGFL3, HEATR6, IFT172, HIPK3, HACE1, IFT52, HCFC2, HELZ, HIP1, HMGXB4, HRAS, HEG1, HSPBP1, MROH1
Column: ijmsv23p0161s1.pdf-14-H2AFJ

Genes (50): ITPR1, IKZF4, JAZF1, IMPDH2, ITGB3, JMJD1C, INTS12, BPNT2, KBTBD7, KLHL27, JMJD8, ITGA4, ITFG1, IKZF5, KANK2, IPO11, IKBIP, INO80B, KATNAL1, KBTBD4, IMPA1, IL38, IGFBP7, JMJD7-PLA2G4B, ITGB1, IRAK3, ITSN1, ITPKC, IL36RN, IL7R, ING3, IMPACT, JOSD2, IL1RAP, HACL2, IQGAP3, ITGA8, IL6ST, IRF2, ITGA1, IQGAP2, IMP3, KBTBD2, IL1R1, JAK1, JUP, ITGA2, IL17RE, IMP4, ITGAV
Column: ijmsv23p0161s1.pdf-15-IFT81

Genes (50): KIFBP, CEP126, ICE1, KIAA0586, BICRAL, CAMSAP3, KDR, BTBD8, KIAA1586, POGLUT2, SUSD6, KCNT2, KCTD12, KIAA1143, KLHL8, KIF15, KCTD20, KLHL5, KIF23, TTI1, EFCAB14, KLHL28, CFAP92, WASHC5, KIF4B, KIF20B, UFL1, KDM3B, EMC1, KIF3A, CIP2A, WASHC4, MACF1, KIF2A, KLC3, CEP162, KLHDC4, BLTP1, KDELR3, KIF18A, KLHDC1, KIDINS220, KLF16, CEP44, KIF14, KIF20A, KLHL20, KLK10, KITLG, KIFC2
Column: ijmsv23p0161s1.pdf-16-KCNK7

Genes (37): KRTDAP, CERS4, RTL6, LGALS7, LLGL2, LIPA, LMNA, LMNB1, KNTC1, LAD1, LDLRAD3, LNPEP, LIMS1, LMLN, LEPROT, LIFR, KLK12, LIX1L, LMTK3, LIN52, KLK8, LIN9, LIN54, LATS1, KRT78, LMBRD1, KRIT1, LMAN1, LEMD3, LAMC1, POGLUT1, KRT17, LCA5, KLRG2, KRABD2, LHFPL6, LMBRD2
Column: ijmsv23p0161s1.pdf-17-KLK11

Genes (47): LRCH3, MBLAC2, LRRC40, LPAR4, PLPPR4, LYNX1, MBD5, MAN1A2, MAP4K3, MCFD2, MDC1, MAP3K3, MBNL1, MAPK8, MAPRE2, LPCAT2, MAP3K2, MCM4, MAGI3, LYRM7, MBTPS2, MAPK9, LRIG2, MATR3, MAN1A1, MAN2B2, LYSMD3, MANEA, LRRC8C, MAML1, MBTPS1, LOX, MAP2K3, CARMIL3, LZTFL1, MCAT, MAP2K2, LSM7, LY6G6C, LRRCC1, MAN2A1, MAT2B, LYSMD4, MCM8, MAP3K7, LRCH2, MAGT1
Column: ijmsv23p0161s1.pdf-18-LOC653653

Genes (47): MIER1, MECOM, SAXO6, MMAB, MGAT2, MLF2, MORC3, METTL14, MMACHC, MIF, MDN1, MITF, MLST8, MON2, MEX3C, MOCS2, MINPP1, MED23, MRPL14, MPG, KMT2E, SLC61A1, MOB1A, MRTFB, MPHOSPH9, MIER3, MOB2, MED13L, ME2, MED14, MIB1, MGA, MFSD2B, MRAS, MIER2, MPST, MFAP3, SLC33A2, MOB1B, METRNL, MMP16, MIA3, MMD, MIS12, MFSD8, MOSPD2, MRPL12
Column: ijmsv23p0161s1.pdf-19-MDH2

Genes (50): MRPL4, NBPF15, MTOR, NBPF10, MVK, MSH2, MRPL24, MRPS25, MTG1, MTR, NBN, NBPF9, MRPL53, NACA2, MTX3, MRPS34, CIAO3, MRPS12, MVD, MXRA5, MRPL41, ICE2, MTHFD1, N4BP2, NAGA, MTX1, MMUT, AP5M1, MTBP, MTF2, MRPL55, MYO1H, MTMR6, MRPS18A, NAIP, BLOC1S5, MRPL28, MTRR, NAA10, NACA, MRPS2, NBPF1, KAT7, COPS9, MRPL27, MSRB3, MYSM1, MRPL38, MYBL1, MRPS5
Column: ijmsv23p0161s1.pdf-20-MRPL23

Genes (50): NCOA2, NCEH1, NEK11, NFATC2, NENF, NOL3, NEK4, NPEPL1, NIPBL, NR2F6, NDOR1, NPAT, NEU3, NR2C2, NECAB1, NDUFS7, NDUFB2, NOXA1, NFKBIB, NR3C1, NDUFA13, NR2F2, NEK9, NFKBIL1, NLRX1, NME2, NHSL2, NSMCE3, NPTN, NDUFA11, NDUFB7, NSDHL, NEDD1, NHLRC2, NNT, NEK1, NHLRC3, NSL1, NMRAL1, NOC4L, NDUFAB1, NRP1, NEDD4, NOL12, NF1, NME3, NCSTN, NRAS, NFIC, NDUFB10
Column: ijmsv23p0161s1.pdf-21-NBR1

Genes (51): PCNP, PAQR8, OVOL1, OSMR, NUP107, ORC3, GATD1, NUAK1, NUDT22, OXR1, PDE6D, PCDH18, PDS5B, PACSIN3, OSBPL11, PAPSS2, NUDT4, OVOL2, PDLIM2, NUP54, P2RY14, TENT2, PES1, PCGF6, PABPC5, PDE4DIP, PCYT2, NUP160, PAPOLA, PDF, NUDT8, PDE3A, NTN4, OSBPL9, PATL1, PDPR, P2RY12, PCDHGA12, NUP155, PCDHGA9, PABPC4L, NUDT21, OSBPL8, PARP8, NTHL1, ACP7, OSGIN1, OTUD4, PALM2AKAP2, PAPOLG, OTUB1
Column: ijmsv23p0161s1.pdf-22-NT5C

Genes (51): PHLDA2, PLCL1, PLOD2, PHF3, POLR2B, PLEKHM3, PKIA, PKP3, PLEKHA3, PIGK, PNRC2, PLEKHM1, CPQ, PMPCA, PKN2, PHTF1, PHTF2, PGM2L1, POLA1, PIKFYVE, POLR2E, PLXNC1, PKP1, PHF6, BLOC1S6, PHLDB3, PIK3CG, POLDIP2, PI3, PIK3R1, PLCL2, PHLPP2, PHC3, PJA2, PIK3R4, PLSCR4, PLCD1, PMVK, PLEKHJ1, PHF12, POFUT2, PLK4, POC5, PIK3C2A, PKD2, PIBF1, PLEKHH3, POLD4, PIK3CA, PGLS, POLK
Column: ijmsv23p0161s1.pdf-23-PGAP2

Genes (51): PRDM8, PRKAR1A, PPTC7, PPIF, PTDSS2, PPFIA3, PTER, PRKAA1, PPT1, PPWD1, PPP3CB, INAFM1, PPP1R12A, PRDX3, PPP4C, POR, PRKG1, PRRC1, PPP2R1A, PPP1R2B, PPP1R8, PRIM2, PRMT9, POT1, PSMD4, PTGES2, PRKCZ, PRDM2, PRSS27, PRKACB, PTCD2, PPIL4, PRDX6, PRKDC, PRMT6, PRKD3, PPAN, PRR7, PPDPF, PRIM1, PTBP2, PPIP5K2, PRPS2, PRR11, PRR5, PSMC5, PPM1K, PTAR1, PLPP3, PRPS1, PTGER2
Column: ijmsv23p0161s1.pdf-24-POLR2L

Genes (50): RAD51AP1, RAP1A, PURA, PUS1, RAB28, PXK, RAB8B, PTRH1, RASAL1, RAB23, PWWP2B, RAB25, RAB33B, RACGAP1, PTPDC1, RAB11FIP2, PYCARD, RAB2B, NECTIN3, PTPN11, RAPGEF6, RAD18, RASSF3, QTRT2, PTPRB, RASSF7, RBBP9, RASSF8, RABEP2, RAB24, PTPRM, NECTIN4, QKI, RBBP4, PUS7L, RABGGTA, RASA1, RAD17, RAD21, RAPGEF2, PUSL1, RAB9B, RAB3D, RAD1, HACD2, RBBP5, RANGAP1, RAPGEFL1, RASGRP3, PWWP2A
Column: ijmsv23p0161s1.pdf-25-PTOV1

Genes (50): RDH13, ROMO1, REST, RGPD3, RP2, RNF208, RFXANK, RNF126, ROCK2, ROR1, REV3L, RHOBTB3, REPS2, RNF115, RFC3, RCHY1, REEP4, RBM12B, SCAF8, LAMTOR2, RFC1, RBFOX2, OBI1, RHOBTB1, RBM27, RMI1, RGMB, RCBTB1, RBM42, RFWD3, RNF180, RNFT1, RIF1, RNF41, RGPD4, RLF, RBM43, RNGTT, RNH1, RHOV, RGS18, RICTOR, RNF39, RBL2, RGS12, RECQL, RIC8B, LTN1, ROCK1, RNF187
Column: ijmsv23p0161s1.pdf-26-RBL1

Genes (47): RPL12, RPL23, RPL11, RPL3, RPL10, RPL7A, RPL32, RPS17, RPL39, RPGRIP1L, RPS15A, RPL41, RPL19, RPS21, RPS13, RPS15, RPL4, RPS10, RPL22L1, RPL34, RPS19, RPL18A, RPL31, RPL35, RPL23A, RPS24, RPL29, RPS16, RPL10A, RPL14, RPL18, RPL38, RPLP2, RPS25, RPL8, RPLP0, RPS19BP1, RPS27A, RPL13, RPL28, RPL37A, RPL13A, RPLP1, RPL36, RPL24, RPL27A, RPS12
Column: ijmsv23p0161s1.pdf-27-RPAP2

Genes (51): SEC24D, SACM1L, RRP9, RPS5, SCP2, SELENOO, RSBN1, RRP1, S100A11, S100A14, SBF2, SEC22B, SEC23A, RPS4X, S1PR3, S100A6, SECISBP2L, RPS2, S100A16, SENP6, RPS6KA3, RSPRY1, SBNO1, SASS6, SENP1, RRAGC, SEL1L, SCARB2, SEC62, S100P, SCNN1D, RPUSD1, SEC31A, SEC23IP, SBSN, CNOT9, SAR1B, RSRC1, SEMA5A, SCMH1, SACS, SDCBP2, RPS3, RPS9, RRM2B, PPP6R2, RYK, SCAND1, S100PBP, SCLT1, SAV1
Column: ijmsv23p0161s1.pdf-28-RPS29

Genes (47): SHE, SREK1, SH3GLB2, SF3B5, SLC25A40, SRSF10, SH2D3A, SLC25A10, SH3GL1, SLC25A39, SERINC3, SHPRH, SLC30A7, SHQ1, SGO1, SLC26A2, SLC35A5, SGTB, SLC25A24, SLC1A3, SLC2A10, SLC35A3, SLC2A13, SH3GLB1, SLC25A46, SLC30A5, SERF2, SLC34A3, SERINC1, SLC35B4, SGCE, SH2B3, SLC33A1, SHB, ARHGAP27, SGSM3, SLC10A7, SLC27A4, SLC30A6, SGO2, SIRT7, SFN, SIRT1, SGCB, SIKE1, PEAK1, SLC15A4
Column: ijmsv23p0161s1.pdf-29-SENP7

Genes (49): SPATA13, SOCS4, SPATA1, SPRED1, SMC2, SMARCD2, SLC8A1, SLC5A10, SNRNP27, SP3, SLC38A9, SNRNP48, SLURP1, SLPI, SPOP, SOX30, SMC3, SPIN1, SP4, SPATA6, SNIP1, SMURF2, SMARCAD1, SOAT1, SNX4, SPCS3, SLC39A10, SMAD1, AFG2A, SLC39A4, SLFN11, SMC1A, SNRNP35, SNAP23, SPINK7, SMAD5, SMPD2, SOCS5, SNRNP70, SLC6A17, SPRR1A, SLC41A2, SMARCA5, SNX13, SMC4, SPRED2, NHERF1, SMOX, SPATA2L
Column: ijmsv23p0161s1.pdf-30-SLC35D1

Genes (50): SYNJ1, SSX2IP, STXBP3, TAF2, SSH2, SULT2B1, STAM2, TBC1D1, SYNE1, SUCNR1, TBX15, ST14, SURF2, STT3B, SYTL1, TBCCD1, TCEANC, STAP2, SSNA1, TCF19, SRFBP1, TALDO1, TBCEL, TCF7, STARD10, STK4, STXBP2, SYNJ2BP, ST3GAL2, TAF10, STUB1, SRBD1, TBC1D15, STX2, TCF12, TCTN1, STK17B, STARD13, TAF1, STX4, FASTKD4, TAF1L, STXBP4, ELOB, TBL3, TAOK3, STIL, TBC1D8B, SUSD5, STAG1
Column: ijmsv23p0161s1.pdf-31-SPRR1B

Genes (50): TM7SF2, TM9SF2, TMEM141, SLC9D1, TKT, TM6SF1, TIMELESS, TDRKH, TFPI, TMEM106B, TM2D1, TFAM, TGFBRAP1, MYO18A, TMEM182, THAP1, ARHGAP42, TMED2, TEX9, TEX264, TGOLN2, THUMPD1, TMED10, THOP1, TIMM13, TLR6, THAP4, THAP6, TICAM2, TMEM150C, TMEM102, TMED5, TECR, TMEM167A, TMED7, PAM16, TMEM167B, TEK, TMEM147, TIMM8B, TMEM120A, THAP2, TEAD1, TMEFF1, TIAM2, THRAP3, TMEM115, TMEM184A, THBS1, THAP10
Column: ijmsv23p0161s1.pdf-32-TCTN2

Genes (50): TRABD, TMEM79, TRAK2, TOM1, TMEM39A, TMX3, TMEM67, TMPO, TOP1MT, TMUB1, PIP4P2, TMEM38B, TPRN, TRAP1, TMEM200A, CEMIP2, TMEM54, TMEM43, TOPBP1, TNFRSF9, CDC50A, TMOD2, TNFSF8, TOR1B, TRADD, NEMP1, TMX4, TMPRSS13, TOP2A, TRAM1, TRAM2, TMEM40, TPI1, TOMM7, TOLLIP, TMF1, TOMM40, TMEM209, TNPO1, TMX1, TMEM26, TPRA1, TOX, TNIK, NDC1, TPP1, TMEM47, TLCD4, TOR1AIP1, TNS3
Column: ijmsv23p0161s1.pdf-33-TMEM184C

Genes (49): TTLL7, TYW3, TREX2, TXNDC12, TYSND1, TXNDC15, TTF2, TRIM59, TRIM44, TTLL12, TRIP6, TXN, TXNDC16, TUBB4B, TSSC4, TSEN54, TRIM37, TTC21B, TUFM, UBE2J1, TXN2, TRIM11, TSTD2, TWSG1, TRUB1, TRMT1, TRIM23, TTC5, UBE2W, TTK, TSPO, TRPM7, SKIC3, TRIM32, TSPAN2, UBA52, UBIAD1, TST, TTC17, TTC33, IFT56, TRAPPC5, UBR1, TRIO, TXNDC5, UBQLN4, TRIM29, UBL5, TRIM52
Column: ijmsv23p0161s1.pdf-34-TRAPPC2L

Genes (48): UHMK1, USP12, USP49, VPS28, USP33, USP51, VCPIP1, UGGT2, UQCR11, USP24, UBR7, WDR48, USP45, ATP5MK, VASH2, WDR36, VAMP8, UPP1, VPS13C, BLTP3B, USP37, WDR31, VGLL1, UQCR10, WDFY1, WDR19, VEZF1, UTP20, UBTD2, UBXN4, WDR7, VPS18, UBXN1, WDR35, UNC45A, VDAC2, WDR74, WDR18, WDR13, VANGL1, USP1, USP16, USH1G, WDHD1, UFSP1, VAMP7, VPS4A, WDR11
Column: ijmsv23p0161s1.pdf-35-UBR2

Genes (51): ZCCHC4, ZBTB41, ZCCHC9, ZEB2, YIPF5, ZMYM6, ZBTB8A, TUT4, ZBTB1, ZBTB38, ZEB1, ZNF181, ZNF106, ZC3H7A, ZFX, ZFP90, ZMYM1, ZCCHC8, ZBTB14, ZBTB2, ZBTB11, ZMPSTE24, ZFYVE16, ZNF184, ZDHHC20, GET1, XRN2, ZMYND19, YTHDF3, ZFPM2, ZKSCAN4, XAB2, ZNF124, ZNF132, ZFP1, ZNF136, ZMYM4, ZBTB6, ZFP37, ZFP91, XRN1, ZNF17, ZNF148, ZNF175, ZNF146, ZDHHC17, YY2, ZGPAT, ZBTB10, ZNF180, ZFR
Column: ijmsv23p0161s1.pdf-36-WIBG

Genes (51): ZNF451, ZNF354C, ZNF548, ZSCAN30, ZNF230, ZNF461, ZNF302, ZNF510, ZNF225, ZNF487, ZNF468, ZNF292, ZNF214, ZNF268, ZNF527, ZNF529, ZNF408, ZNF296, ZNF45, ZNF22, ZNF382, ZNF441, ZNF23, ZNF420, ZNF227, ZNF205, ZNF25, ZNF566, ZNF280D, ZNF367, ZNF551, ZNF432, ZNF260, ZNF559, ZNF417, ZKSCAN8, ZNF546, ZNF222, ZNF484, ZNF385A, ZNF284, ZNF28, ZNF221, ZNF41, ZNF37A, ZNF524, ZNF347, ZBTB21, ZNF532, ZNF507, ZNF281
Column: ijmsv23p0161s1.pdf-37-ZNF187

Genes (41): ZNF699, ZNF689, ZNF585B, ZRANB3, ZWILCH, ZNF92, ZNF627, ZNF581, ZNF804A, ZNF701, ZNF81, ZNF709, ZZZ3, ZNF599, ZNF615, ZNF776, ZNF780B, ZFP69B, ZNF718, ZNF680, ZNF678, ZNF616, ZNF598, ZSCAN20, CHAMP1, ZNF845, ZNF641, ZNF619, ZNF684, ZYG11B, ZNF791, ZNF611, ZRANB2, ZNF765, ZNF668, ZNF813, ZNF827, ZNF593, ZNF644, ZNF621, ZNHIT6
Column: ijmsv23p0161s1.pdf-38-ZNF567

Genes (40): CALR3, LRRC59, KLK15, PLD6, FAM20C, CANX, ESR1, KIF20A, IDS, LYPD3, PRKN, B3GAT3, LPAR1, HS2ST1, CCDC47, EMC1, PIGS, H3C3, CST9L, GRM2, ARHGEF15, PLEKHA4, PLD4, PDIA4, GPAA1, NR3C1, PGRMC1, FBXO6, POMK, COPE, PIGT, CLEC16A, BST2, GP9, PLD3, CLEC2B, P2RX2, ESR2, PRG2, FBXO2
Column: ijmsv23p0161s1.pdf-40-Official_Symbol

Genes (26): VAPB, SLC15A3, TCTN3, TMEM106A, RNF4, RAF1, PSCA, RHOA, RAB7A, RPN1, VAPA, ST8SIA5, ZRANB1, TRIM28, UNC93B1, SYNE3, TGOLN2, TMED10, RHOF, RPA2, TRIM67, THY1, RPA3, TSPAN15, RPA1, TMEM106B
Column: ijmsv23p0161s1.pdf-41-PRSS50

Genes (49): PRKN, B3GAT3, TGOLN2, GRM2, THY1, FAM20C, PSCA, PDIA4, NR3C1, RPA2, SLC15A3, LPAR1, TMEM106A, KIF20A, ESR2, RHOA, RPA3, RPA1, CANX, CLEC16A, PLD4, TCTN3, H3C3, CCDC47, ESR1, PLD3, LYPD3, LRRC59, RNF4, IDS, PLEKHA4, EMC1, CALR3, SYNE3, GPAA1, TMEM106B, TMED10, RAB7A, RAF1, PLD6, HS2ST1, POMK, RPN1, PRG2, PGRMC1, PRSS50, PIGS, PIGT, ST8SIA5
Column: ijmsv23p0161s1.pdf-42-Official_Symbol_Interactor_A

Genes (6): UNC93B1, ZRANB1, TSPAN15, VAPA, VAPB, TRIM67
Column: ijmsv23p0161s1.pdf-43-TRIM28

Genes (40): UNC93B1, KIF20A, GPAA1, VAPB, CANX, VAPA, PLD4, PIGS, LPAR1, LRRC59, RPA3, TCTN3, CCDC47, TMED10, NR3C1, RPA1, ESR2, HS2ST1, FAM20C, RPA2, ESR1, RPN1, RHOA, PRSS50, CALR3, LYPD3, EMC1, RNF4, TMEM106B, TGOLN2, THY1, PGRMC1, RAF1, PIGT, PLD3, B3GAT3, RAB7A, PDIA4, TRIM28, PLEKHA4
Column: ijmsv23p0161s1.pdf-44-Gene

Paper: PMC12701967
